Paper: PMC4614546
Source: Rummagene, which extracts columns of genes from supplementary tables. Genes are given as human symbols even where the study used another organism, and not in the table's order.

Column: srep15474.nxml--Gene_A
Caption: gene pairs from the Consistent-Gene-Pairs. For each of the prognostic gene pairs presented in **Table 3**  The prognostic gene pairsKIAA0101ING1MAP4K5RAI14PSMD2HN1FGFR4NCAPGKIF4APRC1GPR125HJURP
Genes (15): CAMLG CRIP1 CRYAB CSRP1 EVL FBL HOXA4 LMBRD1 LMCD1 OGFRL1 PIGR PIK3R1 SAV1 SERPINB5 SOX10

Column: srep15474.nxml--Gene_B
Caption: gene pairs from the Consistent-Gene-Pairs. For each of the prognostic gene pairs presented in **Table 3**  The prognostic gene pairsKIAA0101ING1MAP4K5RAI14PSMD2HN1FGFR4NCAPGKIF4APRC1GPR125HJURP
Genes (12): ADGRA3 FGFR4 HJURP ING1 JPT1 KIF4A MAP4K5 NCAPG PCLAF PRC1 PSMD2 RAI14
